Paper: PMC8747013
Source: Rummagene, which extracts columns of genes from supplementary tables. Genes are given as human symbols even where the study used another organism, and not in the table's order.

Column: main.nxml--Gene_name
Caption: against the mRNA levels of glyceraldehyde 3-phosphate dehydrogenase. The primers used are listed in **Table 2**  Primers Used in This StudyACTA2COL1A1GFAPP21TIMP1TIMP2VEGFR2PDGFDPDGFCVEGFAVEGFDCXCL12ANGPT1
Genes (12): PDGFC TIMP2 TIMP1 VEGFA GFAP ANGPT1 VEGFD ACTA2 CXCL12 KDR PDGFD COL1A1
